Paper: PMC13728100
Gene lists read by software from the paper's tables and supplementary files (Rummagene). Names were converted to human gene symbols, whatever the organism studied; row order is not kept.

Column: v1.xml-Table_3-Gene_category
Genes (8): MMS22L, TBL1XR1, HUWE1, KAT5, WDR76, FAAP24, LIG1, EME1
